Paper: PMC5787419 (part 3 of 5)
Gene lists read by software from the paper's tables and supplementary files (Rummagene). Names were converted to human gene symbols, whatever the organism studied; row order is not kept.

Column: oncotarget-09-1063-s002.xlsx-Lung_GO-Table_S1_7_The_liquid_associated_gene_pairs_sorted_by_their_appearance_times_for_the_Lung_tissue_at_GO_terms
Caption: pairs of all tissues based on GO terms and KEGG pathways were shown in **Supplementary Table 1**
Genes (595): A2M, AACS, AAK1, ABCG2, ACADM, ACADS, ACADVL, ACD, ACE2, ACOX2, ACP5, ACSL1, ACSS2, ACTA2, ACTG1, ACTN4, ACVR1, ACVR1B, ACVR1C, ACVRL1, ADA, ADAM8, ADAM9, ADAMTS7, ADAMTS9, ADCY6, ADCY7, ADCYAP1R1, ADD2, ADIPOQ, ADM, ADORA2A, ADPRH, ADRA1B, ADRB1, ADRB2, ADRB3, AGA, AGRN, AGT, AGTR2, AIM2, AJUBA, AK2, AK5, AKAP12, AKAP6, AKAP8, AKR1C3, ALAS2, ALB, ALCAM, ALDH1A3, ALDH4A1, ALDOA, ALOX15, ALOX15B, ALOX5, ALOX5AP, AMELX, ANAPC2, ANGPT4, ANGPTL4, ANK2, ANK3, ANKH, ANO6, ANXA7, AP1AR, AP3D1, APOA2, APOBEC3D, APOC1, APOC3, APOD, APOE, APOLD1, APP, APTX, AQP1, AQP4, AQP5, AR, ARAP1, ARFGEF1, ARG1, ARHGEF11, ARNT, ARRB1, ARRB2, ASMT, ASPH, ASPM, ASPN, ATG5, ATP7A, ATRAID, ATXN2, AVP, AXIN1, AXL, AZU1, B4GALT1, BAD, BAP1, BARD1, BASP1, BATF, BAX, BAZ1B, BCAT2, BCL11B, BCL2, BCL6, BDH1, BDNF, BLM, BMP2, BMP4, BMP6, BMP7, BMPR2, BPI, BRAF, BRCA1, BRCA2, C1QBP, C1QTNF1, C1S, C5, C7, CACNA1A, CACNA1C, CACNA1D, CALCA, CALM3, CAMK2B, CAMSAP3, CAPN2, CASP8, CASQ2, CAV1, CAV3, CBS, CCL24, CCN2, CCNK, CD2, CD274, CD34, CD74, CD86, CDK5, CDKN2A, CEBPA, CELA1, CER1, CFDP1, CHAF1A, CHEK1, CHI3L1, CHP1, CHRM1, CHRNA3, CHRNB1, CHST12, CITED2, CLCN2, CLEC3B, CLEC5A, CLIP3, CLN3, CMYA5, CNOT6L, CNPY2, CNR1, COBL, COL14A1, COL2A1, COL4A3, COL4A4, COLEC12, CORO1B, CPB2, CR1, CRH, CRY1, CRYAB, CST2, CST3, CTNNB1, CX3CL1, CX3CR1, CXCL13, CXCR4, CYP1A2, CYP27B1, CYP4A11, CYP4F2, CYP7B1, CYP8B1, DAB1, DAB2IP, DACT3, DAG1, DAGLA, DAND5, DAP, DAPK1, DBH, DBN1, DCSTAMP, DCT, DDIT4, DDR1, DDX3X, DEFA3, DEFA4, DHCR24, DHH, DLG4, DLL3, DLL4, DMC1, DMGDH, DMRTC2, DMTN, DNA2, DNMT1, DNMT3A, DOK7, DPP4, DRD2, DTNA, DUSP26, DVL2, DYNLT1, E2F1, E2F7, E2F8, EAPP, ECM1, EDA, EDN1, EDN2, EDNRA, EEF1A2, EGLN1, EGR2, ELANE, ELOVL6, EMP2, ENG, ENTPD1, ENTPD2, EP300, EPB41L5, EPHA2, EPHB2, EPHB3, EPO, EQTN, ERBB4, ESPL1, ESR1, ESR2, EVPL, F11, F2R, F3, FARP1, FBLN5, FBP1, FCER1A, FFAR4, FGF10, FGF2, FGF7, FGF8, FGF9, FGFR1, FGFR2, FGFR3, FITM2, FKBP1B, FLCN, FLT1, FMNL2, FOXA1, FOXA2, FOXC2, FOXD4L1, FOXG1, FOXH1, FOXS1, FRZB, FTH1, FUCA2, FUZ, FXN, FZD1, FZD4, FZD6, GAL3ST1, GAPDHS, GAS6, GATA3, GATA4, GBA1, GCNT2, GCNT3, GCSAM, GDF3, GEM, GGT1, GHR, GHRL, GLI1, GLI2, GLI3, GLRX2, GLUL, GOLGA4, GPI, GPM6B, GPR143, GRB2, GREM1, GRIN1, GSN, H3-4, HAS3, HBA2, HBB, HBQ1, HDAC5, HDAC9, HES1, HEY1, HEY2, HIF1A, HILPDA, HLX, HMGCR, HOXA2, HOXA5, HOXD10, HPN, HPSE, HSPB1, HTT, HYAL1, ICMT, ID4, IFNG, IFT88, IGF1, IL10, IL12RB1, IL1B, IL1RAPL1, IL27RA, IL33R, ILK, INHBA, INHBB, INPP4B, INPP5E, INPP5K, INS, INSR, INSRR, INTS13, INTU, IP6K1, ITGA2, ITGB1, IVD, JAG1, KCNA5, KCNMB1, KCNQ1, KDM2B, KHDRBS1, KHK, KIF23, KIF26A, KIFC3, KLF2, KLF5, LAMTOR1, LDHAL6A, LEP, LGALS1, LGALS3, LGALS8, LIF, LIMD1, LLGL1, LMX1A, LOC102724197, LPL, LRP5, LRP6, LRPAP1, LTA, LTF, LYN, LYST, MAD1L1, MAD2L2, MAML1, MAOB, MAP1LC3A, MAP3K10, MAP3K4, MASP2, MASTL, MBIP, MCCC2, MED1, MED12, MEF2A, METAP1, MGARP, MGLL, MICALL1, MID2, MITD1, MLH1, MLXIPL, MOAP1, MOGAT1, MPP7, MPST, MPV17L, MPZ, MRRF, MT3, MTMR2, MTSS1, MUC1, MYG1, MYH10, MYH11, MYH9, MYLK, MYOCD, MYOF, N4BP1, NANOS2, NCMAP, NCOR1, NDE1, NDST1, NEDD4, NEDD4L, NFKBID, NLGN2, NOD2, NODAL, NOS1, NOS2, NOTCH1, NOTCH3, NPL, NR2C2, NRF1, NTF3, NTRK1, NTRK2, OLIG2, OPTN, OXCT1, OXT, P2RX1, P2RX5, PACS1, PACS2, PARP10, PAX6, PCSK2, PCSK9, PDGFA, PDGFB, PDGFRA, PDGFRB, PDLIM7, PDPK1, PDPN, PELI1, PEX5, PFKFB3, PHACTR4, PHKG2, PIAS4, PIEZO1, PIGR, PIK3IP1, PIP5K1B, PLA1A, PLA2G10, PLAC1, PLAT, PLCB1, PLN, PLPP3, PLXNA1, PLXNA4, PMM1, PNP, PPARA, PPARG, PPM1A, PPP1CA, PPP1R26, PPP1R9B, PRDX4, PRKCE, PRKCZ, PROX1, PSEN1, PTCH1, PTEN, PTGDR, PTGER3, PTHLH, PTK2, PTK2B, PTPN14, PTPN3, QPCT, RAB3A, RAD51, RAMP1, RAMP3, RARG, RET, RFTN1, RHOQ, RNF43, RNPS1, ROBO2, ROMO1, RYR2, S100A14, SARS2, SEMA4D, SERPINE1, SFRP2, SHANK3, SHH, SIDT1, SLC11A2, SLC12A4, SLC1A2, SLC1A5, SLC22A1, SLC22A11, SLC36A4, SLC3A2, SLC4A1, SLC6A4, SLCO1B3, SLCO2B1, SMO, SNCA, SNX1, SNX18, SNX9, SOD2, SOX17, SOX8, SPHK1, SPINK1, SPINK5, SPN, STAT6, TENM4, TFCP2L1, THRA, TIPIN, TKT, TLR1, TLR10, TLR4, TLR7, TNFSF13, TPST1, UBC, UQCR10, VANGL2, VASH1, ZDHHC21, ZDHHC7

Column: oncotarget-09-1063-s002.xlsx-Lung_GO-Unnamed_1
Caption: pairs of all tissues based on GO terms and KEGG pathways were shown in **Supplementary Table 1**
Genes (599): ACADVL, ADCY7, ADCY9, ADM, AK5, ALDH3A2, APOM, AQP5, ASIC2, ATP2B2, ATXN2, BASP1, BCL2, BCL2L11, BMP4, BPI, BRCA1, BRCA2, BTG1, C1QBP, CACNA1C, CAPN3, CAV1, CAV3, CD300A, CDK5, CHAF1A, CHAF1B, CHIA, CHP1, CHRNA3, CNR1, COL14A1, CPB2, CR2, CRH, CRHBP, CRYAB, CSF1R, CSPG5, CTNNB1, CX3CL1, CYP2C9, CYP8B1, DAB2IP, DGUOK, DHCR24, DKK3, DLG4, DMTN, DNMT1, DOCK2, DPP4, DRD1, DRD2, DUT, E2F2, E2F8, ECD, EDN1, EDN2, EGFR, EHMT2, ELOVL6, ENG, ENPP1, ENTPD2, EPHB3, EPHX2, ERBB2, EREG, ETFDH, F11, F2R, FAM20C, FANCC, FANCG, FBP1, FBXO31, FECH, FES, FGF7, FGF8, FGFR2, FGFR3, FGFR4, FHOD3, FKBP1B, FLCN, FLNA, FOXC2, FOXG1, FOXH1, FOXP3, FZD7, GABRE, GAPDHS, GAS6, GATA3, GCSH, GGT1, GJA1, GLI2, GNAI2, GPM6B, GREM1, GRIK5, GRIN3A, H1-7, HBA2, HBB, HBQ1, HCRT, HDAC2, HDAC5, HEG1, HELT, HES1, HES5, HEY2, HIF1A, HIF1AN, HILPDA, HLA-E, HMGCR, HMOX1, HOXA1, HOXA2, HOXB3, HOXD10, HPN, HPS1, HSD11B2, HSD17B4, HSPA5, HSPG2, HTATIP2, HTR1B, HTT, HYAL1, ID2, IGFBP5, IHH, IL2, IL27RA, IL33R, IL4R, ILK, INHBB, INPP4B, INPP5K, INSR, INTU, IRF4, ISL2, ITGA5, ITGAV, IVD, JAG1, JAK2, JAK3, JMJD6, JPH4, JUN, JUP, KCNA5, KCNE1, KCNJ10, KDM3A, KIFC3, KITLG, KLF13, KLF4, KLKB1, LAMTOR1, LCK, LCMT1, LDHAL6B, LDHB, LEF1, LEP, LFNG, LGALS8, LGR4, LGSN, LHX9, LIMD1, LIMS2, LMX1A, LPCAT1, LPXN, LRP4, LRP5, LRP8, LRRK2, LTBP3, LTF, MACROD2, MAN2B1, MAPK3, MAPK7, MAPK8IP2, MASP2, MASTL, MBD5, MC3R, MCCC1, MCCC2, MCL1, MDM2, MED12, MEF2C, MEGF8, MEI1, MEX3D, MGLL, MKKS, MLH1, MLXIPL, MPV17, MS4A2, MSX1, MT3, MTHFR, MTIF2, MTM1, MTMR2, MUC1, MUL1, MYCBP2, MYH11, MYLK, MYO1E, MYOCD, MYSM1, NAA60, NAB2, NCBP2, NCK2, NCOR1, NDE1, NDST1, NEDD4L, NEURL1, NF1, NF2, NHERF1, NKX2-3, NLGN2, NLGN3, NLRP12, NOD2, NOG, NOS1, NOTCH1, NOTCH3, NPC2, NPR3, NR2C2, NR2E1, NR5A1, NRXN1, NSD2, NTF3, NTRK3, NUDT1, NUDT16, OCA2, OGDH, OPN3, OSBPL11, OSR1, OTC, OXCT2, P2RX2, P2RX6, PACS1, PACS2, PADI4, PAFAH1B1, PALM, PARP1, PARPBP, PAX6, PAX8, PCSK2, PCSK5, PCSK9, PDE2A, PDE4B, PDE4D, PDGFA, PDGFB, PDGFC, PDGFRA, PDGFRB, PDK1, PDLIM3, PDSS1, PEX6, PFKFB1, PFKFB2, PGM1, PGR, PHACTR4, PHKG2, PIF1, PIK3CG, PINK1, PIP5K1B, PIWIL2, PLA2G10, PLA2G4C, PLAT, PLCB1, PLCB2, PLCD3, PLCE1, PLCG1, PLEK, PLEKHA7, PLN, PLSCR1, PLVAP, PLXNA1, PLXNA4, PLXND1, PMM2, PNKP, POR, POU2F3, POU3F2, POU5F1, PPARA, PPARG, PPARGC1A, PPEF2, PPP1CA, PPP1R1B, PPP1R3B, PPP1R9B, PPP2R1A, PPP2R3C, PPP2R5A, PPT1, PRC1, PRDM6, PRELID1, PRICKLE1, PRIMPOL, PRKAA2, PRKAG2, PRKCE, PRKCQ, PRKCZ, PRODH, PROX1, PRRX1, PSEN2, PTCH1, PTGDR, PTGER4, PTGFR, PTPMT1, PYCARD, QPCTL, RAB11B, RAB13, RAB17, RAC1, RACK1, RAD51, RAG2, RAMP1, RAMP2, RARG, RBPJ, RDH10, REEP2, REN, RET, RGCC, RGPD1, RGS14, RHAG, RHNO1, RIPK1, RIPK3, RNF7, ROBO1, ROBO2, ROBO3, ROCK1, RPA1, RPA2, RPL7, RPS6KA1, RPTOR, RRM2, RS1, RXFP1, RXRA, RYR2, RYR3, S100A8, S100A9, SAA1, SASH3, SCARB1, SCARF1, SCN5A, SCRIB, SERINC5, SERPINB2, SERPINE1, SERPINF2, SERPING1, SFRP2, SFRP4, SFTPC, SHANK3, SHH, SHMT1, SHOX2, SIDT1, SIDT2, SIGIRR, SIRT2, SIRT4, SLC11A2, SLC1A3, SLC22A14, SLC22A17, SLC22A5, SLC3A2, SLC44A1, SLC4A2, SLC51B, SLC5A7, SLC6A12, SLC6A17, SLC6A4, SLCO4A1, SLCO4C1, SLIT3, SMAD1, SMAD2, SMAD4, SMAD6, SMAD7, SMARCA2, SMG6, SMO, SNAPIN, SNCA, SNPH, SNX17, SNX33, SNX8, SOAT1, SOD1, SOD2, SOX10, SOX17, SOX8, SOX9, SPARC, SPAST, SPDYA, SPEG, SPHK1, SPHK2, SPI1, SPINK13, SPINK5, SPIRE1, SPIRE2, SPNS2, SPTBN1, SRC, SREBF2, SRF, SRGN, SRI, SRRM4, SRY, SST, ST6GAL1, ST8SIA3, STAT5A, STAT5B, STAT6, STEAP2, STIL, SUFU, SULT1A2, SYK, SYNGAP1, SYP, SYT7, TACR1, TACR2, TBC1D10B, TBX1, TCF21, TCN1, TEK, TENM2, TENM4, TET1, TEX14, TFCP2L1, TGFB1, TGFB1I1, TGFB2, TGFB3, TGM4, TH, THBS1, THRA, TIMP2, TIPIN, TIPRL, TLR1, TLR2, TLR3, TLR7, TLR8, TMED2, TMEM100, TNC, TNF, TNFAIP3, TNFRSF11A, TNFSF10, TNFSF13, TNIK, TNXB, TOB1, TOR3A, TP53, TPI1, TPM1, TPR, TPST2, TRAT1, TRIB3, TRIM36, TRPM7, TSHZ3, TSPAN32, TSPO, TST, TWF2, TYMS, UBE2V1, UBIAD1, UCP2, UGT8, UQCRB, URAD, USP19, USP44, UTS2B, VAMP8, VANGL2, VASH1, VEGFA, VEGFC, VIM, VPS37C, VPS4B, WASF3, WDR77, WDTC1, WFDC2, WNT10A, WNT10B, WNT11, WNT3, WNT3A, WNT4, WNT5A, WNT7A, WNT7B, WNT8B, WRN, WTIP, XBP1, XCL1, YWHAE, ZDHHC7, ZDHHC9, ZFPM1, ZMIZ1, ZNF205, ZNHIT1, ZNRF3, ZRANB3

Column: oncotarget-09-1063-s002.xlsx-Lung_KEGG-Table_S1_8_The_liquid_associated_gene_pairs_sorted_by_their_appearance_times_for_the_Lung_tissue_at_KEGG_pathways
Caption: pairs of all tissues based on GO terms and KEGG pathways were shown in **Supplementary Table 1**
Genes (20): ACOX2, ACP1, ACP2, ACP5, ARNT, ARPC1A, C4BPA, CYP7B1, DGKG, DVL2, F11, FOXA2, FZD8, GPX3, HNF4A, IL18R1, IL18RAP, NFS1, OXCT1, STAT6

Column: oncotarget-09-1063-s002.xlsx-Lung_KEGG-Unnamed_1
Caption: pairs of all tissues based on GO terms and KEGG pathways were shown in **Supplementary Table 1**
Genes (15): ACP3, ACP5, CTNNB1, CYP8B1, GLI2, HES1, HSD17B4, NR5A2, NTPCR, OXCT2, PLA2G10, SERPINE1, TBX21, TLR2, WNT3

Column: oncotarget-09-1063-s002.xlsx-Muscle_Skeletal_GO-Table_S1_9_The_liquid_associated_gene_pairs_sorted_by_their_appearance_times_for_the_Muscle_Skeletal_tissue_at_GO_terms
Caption: pairs of all tissues based on GO terms and KEGG pathways were shown in **Supplementary Table 1**
Genes (904): AACS, AADAT, AASDHPPT, AASS, ABAT, ABCA1, ABCA2, ABCA4, ABCA5, ABCB11, ABCC2, ABCC9, ABCG1, ABCG2, ABHD10, ABHD5, ACAD8, ACADL, ACADM, ACADS, ACADVL, ACE2, ACER2, ACHE, ACIN1, ACO1, ACO2, ACOT2, ACOT4, ACOX2, ACSL3, ACSL4, ACSL6, ACSM1, ACSS1, ACSS2, ACTC1, ACTN4, ACTR3, ADA, ADAM8, ADAR, ADARB1, ADH5, ADI1, ADIPOQ, ADIPOR1, ADK, ADM, ADORA1, ADORA2A, ADORA2B, ADRA1B, ADRA2C, ADRB1, ADSS2, AFAP1L2, AFMID, AGMAT, AGT, AGTR1, AHR, AIDA, AIFM1, AIM2, AIP, AJUBA, AK1, AK2, AKAP5, AKR1C3, AKR1C4, ALAS1, ALDH1B1, ALDH3A2, ALDH5A1, ALDH7A1, ALKBH1, ALKBH3, ALKBH5, ALLC, ALOX12, ALOX15, ALYREF, AMD1, AMPD3, AMT, ANK1, ANK2, ANLN, ANXA1, ANXA13, ANXA7, AP1AR, AP3S1, APC, APCDD1, APH1A, APIP, APLN, APOA4, APOB, APOC1, APOD, APOM, APTX, AQP1, AQP3, AQP7, AR, ARAP1, ARCN1, ARF6, ARG2, ARHGAP21, ARHGAP5, ARHGEF2, ARID4A, ARRB1, ART4, ARTN, ARX, ASB1, ASCL1, ASF1A, ASIC3, ASIP, ASPA, ASPM, ASPNAT, ASS1, ASXL1, ATF7IP, ATG12, ATG5, ATM, ATP1A2, ATP2B2, ATP2C1, ATP5IF1, ATP7A, ATXN2, AUH, AXIN1, AZU1, B3GNT5, BACE2, BAG4, BARD1, BAX, BBC3, BBOF1, BBS10, BBS2, BBS4, BBS7, BCDIN3D, BCKDHB, BCL10, BCL2, BCL2L1, BCL2L11, BCL3, BCS1L, BDNF, BICD1, BIRC3, BLM, BLOC1S6, BMP10, BMP4, BMP5, BMPR1A, BMPR2, BNC1, BNIP1, BNIPL, BRD7, BRMS1, BTBD3, BTD, BUB1B, BUB3, C1QBP, C1QC, C1QTNF3, C1QTNF6, C2CD5, C5, CABYR, CACNA1A, CACNA1C, CACNA1S, CAD, CADPS2, CALM3, CAMK1, CAPN3, CAPRIN1, CAPRIN2, CARD8, CARM1, CARTPT, CASP1, CASP2, CASP8AP2, CASQ2, CAST, CAV1, CAV3, CCBE1, CCDC14, CCDC39, CCDC66, CCK, CCL2, CCN2, CCNB1, CCNB1IP1, CCND3, CCR7, CD1A, CD226, CD274, CD28, CD34, CD38, CD40, CD74, CD80, CDC16, CDC20, CDC23, CDC42, CDC45, CDC73, CDH5, CDK2, CDK5R1, CDK5RAP2, CDK6, CDKN1A, CDKN2A, CEBPA, CEP135, CEP152, CEP250, CEP290, CEP72, CFDP1, CHD2, CHEK1, CHORDC1, CIDEA, CISD2, CLCF1, CLCN2, CLIC4, CLN5, CLN8, CLSPN, CLUH, CMA1, CMPK1, CMYA5, CNOT2, CNOT6, CNOT6L, CNOT9, COA1, COBL, COG3, COG6, COL11A1, COPB1, COQ2, COQ3, COQ5, COQ6, COQ7, COQ9, COX10, COX15, CPAP, CPB2, CPEB3, CPSF2, CREB3, CS, CSF1, CSF2RB, CSGALNACT1, CSNK1D, CSTF1, CSTF3, CTC1, CTH, CTNNA1, CTNNB1, CTPS2, CTR9, CTSG, CTSH, CUL1, CUL3, CUL4B, CXADR, CXCL10, CXCL12, CYB5A, CYP11A1, CYP19A1, CYP1A1, CYP26B1, CYP27B1, CYP2U1, CYP3A4, CYP3A5, D2HGDH, DAB2, DAB2IP, DACT1, DAG1, DAGLB, DARS2, DBN1, DBT, DCT, DCTPP1, DCXR, DDC, DDO, DDX39B, DDX3X, DDX5, DEK, DERA, DERL1, DFFB, DGAT2, DHFR2, DHPS, DHTKD1, DHX58, DIP2A, DISP1, DLAT, DLC1, DLD, DLST, DMRT2, DNA2, DNAAF1, DNAAF11, DNAAF2, DNAAF4, DNHD1, DNMT3A, DPEP1, DPP4, DPYD, DRD4, DSCC1, DSP, DTYMK, DUT, DVL1, DYNC2H1, E2F6, E2F8, EAPP, EARS2, EDN1, EDNRA, EDNRB, EFNA1, EFNA2, EFNB2, EGF, EGFR, EGLN1, EGR1, EIF2AK2, EIF2AK3, EIF5A, EIF5AL1, ELF1, ENG, ENTPD1, EOMES, EPHA3, EPHA4, EPHB1, ERBB3, EREG, ERI1, ERRFI1, ESR1, ESR2, ETS1, EXOSC10, EXOSC4, EXOSC9, EXPH5, EXT1, EYA1, EZH2, F12, FA2H, FANCD2, FBF1, FBXO5, FBXW7, FECH, FERMT2, FGF10, FGF8, FGF9, FH, FHIP1B, FITM2, FKBP1B, FLT3, FMO2, FNTA, FNTB, FOSL1, FOXA2, FOXC1, FOXJ1, FOXO1, FOXP2, FOXP3, FRZB, FTH1, FXN, FXYD5, FYN, FZD1, FZD3, FZD4, GAA, GAB3, GABBR1, GAD1, GAP43, GATA1, GATA3, GATA6, GATC, GCH1, GCNT1, GCSH, GDAP1, GEM, GFAP, GFRA1, GGT1, GHRL, GIPR, GJA1, GJB1, GLI3, GLMN, GLS, GLUD1, GLUL, GMDS, GMFB, GMPS, GNA12, GNAQ, GNG8, GNRH1, GOPC, GOT1, GOT2, GPAM, GPBAR1, GPLD1, GREM1, GTF2B, GTF3C3, GTF3C4, GUCY1A1, GZMA, HACE1, HADHA, HAND2, HBEGF, HBQ1, HCLS1, HCN2, HDAC1, HDAC2, HECTD2, HES1, HEXB, HHATL, HHEX, HIF1A, HIKESHI, HIPK3, HJURP, HLA-A, HLCS, HLX, HMGB1, HMGCR, HMGCS1, HMGN1, HMOX1, HNRNPK, HOXA5, HOXB8, HOXC13, HRH1, HS3ST5, HSD17B12, HSD17B4, HSP90AA1, HSPA8, HSPB6, HTR1B, HTR2A, HTT, IBA57, ICAM1, ICMT, ID2, IDH1, IDH3A, IDH3B, IDH3G, IDNK, IFNG, IKZF1, IL10, IL18, IL18R1, IL1B, IL1R1, IL25, IL33, IL4R, IL5, ILK, IMPA1, INHBA, INPP5B, INPP5D, INPP5K, INS, INTS10, INVS, IP6K2, IQCB1, IRF1, IRS1, IRX4, ISL1, ITGA2, ITGAV, ITGB1, ITGB3, IVL, IWS1, JAK2, JAK3, JAML, JDP2, JUP, KAT2A, KATNB1, KCNH2, KCNIP1, KCNIP2, KCNJ2, KCNMA1, KDM1A, KDR, KIF14, KIF23, KIF25, KIF26A, KIT, KITLG, KLF9, KLKB1, KMT2E, KMT5A, KRT14, LANCL2, LCA5, LDB1, LEF1, LEP, LGALS8, LIG1, LIG3, LIG4, LIPG, LLGL1, LRP4, LRP6, LRRK2, LTA, LUZP1, LY86, LYSMD4, MAK, MALT1, MANF, MAP2K1, MAP2K5, MAP6D1, MAPK14, MAPT, MATN1, MAU2, MCCC1, MCCC2, MCEE, MDH1, MDH1B, MDH2, ME3, MED17, MED25, MED30, MEGF10, METTL1, METTL21A, MEX3C, MFF, MGME1, MID1IP1, MKI67, MLKL, MLLT3, MLYCD, MMAB, MMUT, MOV10, MRE11, MSH2, MSTN, MSX1, MTA3, MTFP1, MTHFS, MTM1, MTMR2, MTO1, MTPN, MUL1, MYH6, MYLK, MYO5A, MYOCD, NAA11, NAA16, NAPB, NAPG, NCF1, NCK1, NCKAP1, NDEL1, NDUFAF4, NDUFAF5, NDUFAF6, NDUFAF7, NDUFS5, NDUFS8, NEFH, NF1, NFIB, NFKBIA, NFKBIE, NGF, NHLH2, NIPBL, NLGN1, NLK, NME5, NME7, NME9, NMNAT1, NMRK1, NNT, NODAL, NOG, NOS1, NOS3, NOTCH2, NOTCH4, NPFF, NPHP3, NPM2, NPR2, NPRL2, NR1D1, NR1H2, NR1H3, NR2F2, NRF1, NRP1, NTF3, NTRK3, NUB1, NUDT15, NUDT16, NYNRIN, OGDH, OGDHL, OGT, OLIG2, OPHN1, OSR1, OXA1L, OXSM, P2RX7, PALS1, PAN2, PANK1, PARP10, PARVA, PAX6, PCCA, PCID2, PDE2A, PDE3A, PDE4D, PDGFB, PDGFRA, PDHB, PDSS1, PDXK, PELI1, PEX11A, PEX14, PEX19, PGAP1, PGR, PICALM, PIGF, PIP5K1A, PKD2, PLA2R1, PLK1, PLK2, PLK3, PLXNA2, PMM1, PNP, PNPT1, POLA2, POLN, POT1, POU1F1, PPIF, PPM1D, PPP1R9B, PPP2R1A, PPP2R2A, PRDM1, PRIMPOL, PRKAA1, PRKCD, PRKD1, PSEN1, PSIP1, PSMD10, PSMD12, PSMD5, PSRC1, PTCH1, PTEN, PTGER4, PTGS2, PTN, PTPA, PTPN2, PUS1, PYGO2, RAB20, RAD21L1, RAD51, RAD51AP1, RALGAPA1, RAP1A, RAP1B, RARG, RASA1, RBBP8, RBM4, RBPJ, RELN, RFK, RHOA, RIMS1, RIPK1, RIPK3, RNF6, ROCK1, RPIA, RPS6KA4, RPS6KA5, RPS6KA6, RPS6KB1, RPSA, RSPO2, RUNX1, RYR2, SAMD8, SCARB1, SCN1B, SDHC, SEC16B, SENP1, SENP2, SEPHS2, SETMAR, SGIP1, SGMS1, SGMS2, SIRT4, SLC15A2, SLC1A3, SLC23A1, SLC25A4, SLC25A42, SLC26A6, SLC35A2, SLC35D1, SLC6A17, SLC6A3, SLIT2, SMC2, SMO, SNAI2, SNCG, SNPH, SNW1, SNX18, SNX6, SOCS5, SOX4, SPDL1, SPRED1, SPRY1, SPRY2, SRSF1, SSTR1, STAT6, STK17A, STK17B, SUCLA2, SULT1A1, SUMO2, SUPT4H1, SUPV3L1, SUV39H2, SYCE1, SYCP2, SYK, TAF1, TAF11, TALDO1, TAP1, TAS1R2, TAS2R14, TBX18, TEFM, TERF1, TERF2IP, TFAM, TFB2M, TGFBR2, TGIF1, TGM1, TIA1, TLR4, TMEM59, TNFAIP3, TNFSF4, TOP2A, TOR1B, TRAF2, TRIB2, TRIM21, TRIM22, TRIM25, TRMT10C, TTC3, TWIST1, TYMS, UCKL1, UIMC1, UMPS, VPS33B, WDR19, WDR5, WNK1

Column: oncotarget-09-1063-s002.xlsx-Muscle_Skeletal_GO-Unnamed_1
Caption: pairs of all tissues based on GO terms and KEGG pathways were shown in **Supplementary Table 1**
Genes (944): ACADS, ACSM1, ADA2, ADIPOQ, ADORA2A, ADRB1, AGT, AK5, AKAP13, AKR1B10, ALDH1B1, ALDH3B1, ALDH3B2, ALDH5A1, ALOX15, AMACR, AMT, ANPEP, AP3S1, APOA4, APRT, AQP9, ARCN1, ARID4B, ASNS, ASPA, ATP1A1, BAX, BBS2, BBS4, BBS7, BDNF, BIRC5, BLM, BMP4, C2CD5, CACNA1A, CALM3, CALR, CAPRIN2, CARD8, CARTPT, CASP1, CAV3, CCDC66, CCL24, CCNB1, CCR2, CCSAP, CD1C, CD40, CD74, CDC23, CDC42, CDC73, CDK2, CDK5R1, CDT1, CFDP1, CHAMP1, CHDH, CHEK2, CHORDC1, CHP1, CHRFAM7A, CIB2, CISD2, CITED2, CIZ1, CKMT2, CMA1, CNOT6, CNOT6L, CNOT9, CNR1, CNST, COA1, COPG2, COPZ1, COQ4, COQ5, COQ6, COQ7, COQ8A, COQ9, COX15, CPT1A, CPT1C, CRAT, CSK, CSTF1, CTNNB1, CTNNBIP1, CTNND1, CTSL, CXCL12, CYBA, CYP11A1, CYP2D6, DAG1, DAGLA, DCAF1, DCK, DCT, DDC, DDR2, DDX41, DGAT2, DHTKD1, DICER1, DISC1, DLC1, DLD, DLST, DLX1, DMTN, DNA2, DNAAF1, DNAAF10, DNAJC2, DNMT3B, DPEP1, DPYD, DPYS, DPYSL2, DRAM2, DRC1, DRD2, DRD4, DYNC1LI1, DYNC2H1, DYRK1A, ECE1, EDN3, EDNRA, EDNRB, EGR1, ELAPOR1, ELF1, ELOA, ELP1, ENO2, ENPEP, ENTPD8, EOMES, EPB41L5, EPHA2, EPHA4, ESR2, EXOSC4, EXOSC9, EXPH5, EXT2, EXTL2, EYA2, F2R, FANCA, FANCD2, FAP, FAS, FBXO5, FBXW7, FECH, FEM1B, FERMT2, FGF10, FGF7, FGF8, FGF9, FGFR2, FH, FKBP1B, FLT4, FNTA, FOXA2, FOXD2, FOXP1, FOXP2, FRMD4B, FTO, FZD3, FZD6, GABRR1, GAS2L1, GAS6, GCH1, GCNT1, GCSH, GEM, GFUS, GGT1, GJA1, GJB2, GLS2, GNAI2, GNAQ, GNAS, GNAT1, GNPAT, GOT1, GOT2, GPLD1, GPSM2, GREM1, GRIN2A, GSAP, GSK3A, GSTP1, GTF3C4, GTF3C5, GYPA, H3-5, HAAO, HADHB, HBEGF, HCFC1, HDAC1, HDAC6, HERC3, HEXB, HHEX, HIBADH, HIBCH, HLA-DMA, HMGB1, HMGCL, HMGCR, HMGN1, HMOX1, HNMT, HNRNPK, HOXA1, HPGDS, HPN, HPRT1, HSD17B12, HSD17B4, HSPB6, HTR1B, HTR2A, HTR2B, IBA57, ID2, IDH1, IDH3B, IDH3G, IER3, IFI16, IFNG, IFT20, IKZF3, IL10, IL23A, IL33, IL3RA, IL4R, INHBA, INPP5K, INS, IRF7, IRS1, ISG20, ISYNA1, ITGA2, ITGA4, ITGB3, JAK3, JDP2, JUP, KCNIP2, KCNJ2, KCNJ8, KCNMA1, KCNMB4, KCNQ1, KDM2B, KEL, KIF18A, KIFC1, KISS1R, KIT, KITLG, KLF4, KLKB1, KMT5A, L2HGDH, LANCL2, LBX1, LCLAT1, LCMT1, LDB1, LDHC, LEF1, LEP, LIF, LIG3, LIPT2, LMO4, LPCAT1, LRP6, LRP8, LRPAP1, LRRK2, LTA, LUZP1, LYN, LYST, MAD2L1, MAD2L2, MAK, MALT1, MAP2K1, MAP3K7, MAP6D1, MAPK7, MAT2B, MB, MCCC1, MCCC2, MCM3, MCM9, MDH1, MDH1B, MDH2, ME3, MEAF6, MED1, MEF2A, MEF2C, MEPCE, MGME1, MIEF2, MIS18A, MKKS, MKX, MLH1, MLLT3, MMAA, MMAB, MMACHC, MMP19, MMUT, MOV10, MPV17, MRE11, MRI1, MSC, MSX1, MTHFR, MTHFS, MTHFSD, MTMR2, MTOR, MTPN, MYH11, MYLIP, MYOG, MZT1, N4BP2L2, NADSYN1, NAE1, NAPB, NBN, NCAPH, NCBP1, NCK1, NCKAP1L, NCKIPSD, NCOA1, NCOA7, NCR1, NDFIP1, NDUFAF5, NDUFAF6, NDUFAF7, NDUFS4, NDUFS5, NDUFV3, NEFH, NEIL1, NES, NF2, NFIB, NFIX, NFS1, NGF, NHEJ1, NHERF1, NHLRC1, NIPBL, NKD1, NLGN1, NLRX1, NME7, NMNAT1, NMRK1, NNT, NODAL, NOG, NOS1, NOS3, NOTCH4, NOX1, NPFF, NPHP3, NPNT, NPR1, NPRL2, NR1D1, NR1H3, NR2F2, NRP1, NRXN3, NSMCE2, NT5M, NTMT1, NTRK3, NUDT16, NUDT9, NUP214, ODC1, OGA, OGDH, OGDHL, OGT, OLIG2, OMA1, OTC, OTUD3, OXA1L, OXSM, OXTR, P2RX4, P2RX7, P4HA2, PADI2, PAN3, PANK1, PANK2, PARG, PAWR, PAX7, PAXBP1, PBX3, PC, PCCA, PCCB, PCF11, PCID2, PCLO, PCSK4, PDCD6, PDE10A, PDE1B, PDE2A, PDE4A, PDGFA, PDHA1, PDHB, PDHX, PDIA2, PDK4, PDP2, PDSS1, PDSS2, PECR, PEX11B, PEX11G, PEX16, PEX3, PEX5, PEX7, PFKFB2, PGD, PGGT1B, PHF8, PICALM, PIGG, PIK3CG, PIK3IP1, PILRB, PIM1, PIP5K1A, PITX2, PIWIL2, PKD2, PKHD1, PKIA, PKP4, PLA2G4B, PLA2G6, PLA2R1, PLCG2, PLK2, PLPP5, PMPCB, PNP, PNPLA2, PNPO, PNPT1, POLA2, POLB, POLD1, POLQ, POMT1, POR, POU3F3, PPARA, PPARG, PPIF, PPP1R9B, PPP2R5A, PPP2R5C, PPT1, PRAME, PRDM6, PRELID1, PRIM2, PRIMPOL, PRKCA, PRKCI, PRLR, PROM2, PROX1, PSEN1, PSMB8, PSMD10, PTBP3, PTCH1, PTEN, PTGER4, PTGR1, PTGS2, PTK2B, PTPN11, PTPN2, PTPN22, PTPRC, PTPRD, PTPRJ, PTPRK, PTTG1, PUS3, PYCARD, PYCR1, PYCR3, PYY, PZP, QPRT, QRFP, QRSL1, RAB11A, RAB26, RAB27A, RAB5A, RAB6C, RAB7A, RAC1, RACGAP1, RAD50, RAD51, RAD52, RAD54B, RAG1, RALGPS1, RANBP2, RAP1B, RAPGEF3, RARG, RASGRP1, RB1, RBBP8, RBM4, RBPJ, RCAN1, RCC2, RDH10, REC8, RECQL5, REEP3, REN, RET, RFFL, RFK, RGCC, RGS2, RHAG, RIC8A, RIPK1, RIPK2, RIPK3, RLF, RNASEH2B, RNF212, RNF217, RNF6, RNMT, ROBO1, ROBO3, ROCK1, ROCK2, RPL22, RPS5, RPS6KA5, RPS6KB1, RSPO2, RTN4, RXFP2, RYR2, RYR3, S100A13, S100A7, SASH3, SAT2, SCARB1, SCARF1, SCN1B, SCP2, SCRIB, SCYL2, SDCBP, SDHA, SDHB, SDHC, SDHD, SEC24A, SEC61B, SELENOP, SENP1, SENP2, SEPHS2, SERPINE1, SERPINE2, SERPINF2, SERPINI1, SETMAR, SFRP2, SGCD, SGIP1, SGMS1, SGO1, SGPL1, SGSM3, SH3YL1, SHANK3, SHOX2, SHQ1, SIPA1L1, SIRT1, SIRT4, SIX1, SIX4, SKIL, SKP2, SLAMF8, SLC12A2, SLC14A1, SLC18A2, SLC1A3, SLC23A2, SLC25A1, SLC25A12, SLC25A14, SLC25A17, SLC25A21, SLC25A27, SLC25A4, SLC25A6, SLC26A6, SLC26A9, SLC27A2, SLC33A1, SLC35B1, SLC35D1, SLC39A5, SLC51B, SLC5A1, SLC5A6, SLC6A12, SLC6A20, SLC6A3, SLC6A4, SLC7A10, SLFN11, SLIT2, SLIT3, SLITRK5, SLU7, SMAD2, SMAD3, SMARCAD1, SMC6, SMO, SMPD4, SMS, SMYD2, SNAP25, SNAPIN, SNCA, SNRPD3, SNW1, SNX16, SNX18, SNX33, SNX6, SOCS2, SOCS5, SOD2, SOX18, SOX4, SOX5, SOX6, SOX9, SP100, SPATA18, SPCS2, SPDL1, SPDYA, SPIDR, SPIRE1, SPP1, SPRED1, SPRY2, SPTLC1, SPTLC2, SRC, SREBF1, SRGAP2C, SRI, SRPK2, SRR, SRSF1, SRSF12, SSTR5, STAG3, STAR, STAT1, STAT5A, STAT5B, STAT6, STEAP2, STK17B, STRC, STX16, STXBP1, SUCLA2, SUCLG1, SUCLG2, SULF1, SULT4A1, SUMO2, SUN2, SUOX, SUPT4H1, SUPV3L1, SYCE1, SYCP2, SYK, SYMPK, SYNE4, SYTL4, SZT2, TAC1, TACR1, TAF1, TAL2, TAP2, TARS2, TAS1R3, TAS2R4, TAS2R5, TBCCD1, TBCE, TBX1, TBX2, TBX3, TBXA2R, TCF7, TCTN1, TDG, TDRD9, TDRKH, TEK, TENM4, TERF1, TESC, TESPA1, TET3, TEX14, TFAP4, TFPI, TGFB1, TGFBR1, TGFBR2, TGM2, TGM3, THOC1, THOC2, THOC7, TIAL1, TIMM21, TIMM22, TINF2, TIPARP, TIPIN, TKT, TLK1, TLR2, TLR4, TMED10, TMED2, TMEM165, TMEM59, TMF1, TMTC3, TNFAIP1, TNFAIP3, TNFAIP8, TNFRSF11A, TNFRSF12A, TNFSF11, TNFSF4, TNKS2, TNNC1, TNNI3, TNNT1, TNNT2, TOB1, TOP2A, TP53INP1, TP63, TPH1, TRAF4, TRAF6, TRDN, TRIB2, TRIM16, TRIM25, TRIM27, TRIM28, TRIM38, TRIM4, TRIM62, TRIM63, TRIP12, TRIP13, TRMT10C, TRMT61B, TRPM7, TSC1, TSC22D3, TSHZ3, TSNARE1, TTC19, TTC8, TWIST1, TXK, TYMS, TYRP1, UBA3, UBC, UBE2A, UBE2B, UBE2C, UBE2D3, UBE2E1, UBE2N, UBE2Q2, UBE2V2, UBIAD1, UBR5, UBTF, UCKL1, UCN, UCP2, UGDH, UGP2, UIMC1, ULBP3, UMPS, UNC13B, UPF2, UPRT, UQCRC1, UQCRH, UROS, USH1C, USP16, USP21, USP3, USP4, USP44, VAMP2, VCAM1, VCP, VCPIP1, VCPKMT, VDR, VEGFA, VEGFB, VEGFC, VHL, VIP, VLDLR, VRK3, WAPL, WASL, WDPCP, WDR19, WDR82, WEE2, WNK4, WNT10B, WNT16, WNT3, WNT5A, WNT9B, WRN, WWTR1, XBP1, XCL1, XDH, XPC, XPO1, XRCC4, XRCC6, XYLT1, YBX3, YWHAB, YWHAE, YWHAZ, ZAP70, ZBTB46, ZC3H12D, ZC4H2, ZKSCAN3, ZMIZ1, ZMYND10, ZNF354A, ZNF385A, ZNF536, ZNF675, ZSWIM6, ZW10

Column: oncotarget-09-1063-s002.xlsx-Muscle_Skeletal_KEGG-Table_S1_10_The_liquid_associated_gene_pairs_sorted_by_their_appearance_times_for_the_Muscle_Skeletal_tissue_at_KEGG_pathways
Caption: pairs of all tissues based on GO terms and KEGG pathways were shown in **Supplementary Table 1**
Genes (73): ABAT, ACAA2, ACAD8, ACADVL, ACAT2, ACO2, ACOX2, ACSL4, ACSL6, ACSS1, ACSS3, ADIPOQ, ALDH7A1, ALDH9A1, ARG2, ARPC5, ATM, BCKDHB, BMPR2, BTD, C5, CASP10, CD226, CD28, CD55, CDC20, CLDN9, CP, CTH, DERL1, DFFB, DLAT, DLD, DLST, DNA2, FASN, FECH, FH, FTL, GBGT1, GLUL, GNG8, GNRH1, HADHA, HDAC1, HLCS, HMGCS1, HMOX1, HS3ST5, IDH1, IDH3B, IDH3G, IKBKB, KMT5A, LDHB, LIPT1, MCEE, MDH1, MDH2, MYH6, OGDH, OGDHL, OLR1, PLCG2, POLA2, PTCH1, RIPK1, ROCK1, SIKE1, SLC26A6, SPDYA, SSTR1, TAS2R14

Column: oncotarget-09-1063-s002.xlsx-Muscle_Skeletal_KEGG-Unnamed_1
Caption: pairs of all tissues based on GO terms and KEGG pathways were shown in **Supplementary Table 1**
Genes (82): ACSL6, ADIPOQ, ALDH1B1, AOC2, BCKDHB, CASP7, CD58, DLD, DLST, ECHS1, EHHADH, EHMT1, GLUL, GRIN2D, H2BC11, HEXB, HLA-DMA, IDH1, IDH3B, IKBKB, IL1R1, IRAK4, KLKB1, LDHA, LIPT2, MCCC1, MCCC2, MCEE, MCM2, MCM3, MCM6, MLYCD, MMAB, MYH7, MYL2, NFKBIB, NRAS, OGDH, OGDHL, OXSM, P4HA2, PCCA, PCCB, PCK1, PDHA1, PDHB, PDSS2, PPP1R3C, PRKAR2B, PTTG1, RAP1B, RFC3, RFNG, RIPK1, RNASEH2A, RPA4, SDHA, SDHC, SDHD, SEPHS2, SETMAR, SGCD, SIKE1, SLC26A6, SLC26A9, SLC5A1, SLC6A1, SOX4, SSTR5, STAG3, STING1, SUCLA2, SUCLG1, SUV39H1, SUV39H2, TAS2R4, THBD, TNFRSF10D, TP63, WNT16, XYLT1, YBX3

Column: oncotarget-09-1063-s002.xlsx-Nerve_Tibial_GO-Table_S1_11_The_liquid_associated_gene_pairs_sorted_by_their_appearance_times_for_the_Nerve_Tibial_tissue_at_GO_terms
Caption: pairs of all tissues based on GO terms and KEGG pathways were shown in **Supplementary Table 1**
Genes (401): ABCB6, ABCC2, ABCG1, ABHD5, ACACB, ACADS, ACE2, ACSL3, ACSS2, ACTL6A, ACTN4, ACVR1, ACVR2A, ACVRL1, ADA, ADAM9, ADARB1, ADORA1, ADORA3, ADRA1D, ADRB1, AGMAT, AGR2, AGT, AJUBA, AKAP6, AKR1C2, AKR1C3, AKT1, ALDH1A2, ALDH5A1, ALDH7A1, ALDOB, ALKBH1, ALOX12, ALOX15, ANG, ANGPTL4, ANK3, ANXA1, AP1M1, AP3D1, APC, APELA, APP, APTX, AQP3, AQP8, ARAP1, ARG1, ARHGEF10, ARRDC3, ASCL2, ASL, ASPG, ATP6V1D, ATP7A, ATXN3, AURKB, AVP, AVPR1A, AXIN1, B4GALT1, B9D1, BAG4, BAG5, BATF, BATF2, BAX, BCAR1, BCDIN3D, BCHE, BCL11B, BCL2, BFSP1, BIK, BLM, BLOC1S6, BMP1, BMP4, BMP7, BNIP3, BTBD9, BTG2, C1QTNF3, C5AR2, CACNA1A, CACNA1H, CADPS, CALM3, CAMK2B, CAPN2, CASP8, CASQ2, CAV3, CBLB, CBR3, CCL7, CCNA1, CD1D, CD226, CD274, CD53, CD55, CD74, CDH1, CDKN1B, CEACAM5, CHDH, CHRDL1, CHRNA1, CHUK, CIB1, CLN3, CLTRN, CNGA1, CNPY2, COL1A2, COL5A2, COQ7, COQ9, CPE, CPEB1, CRH, CRTAM, CSF1, CSF2RB, CSGALNACT1, CTNNB1, CXADR, CXCR2, CXCR3, CYP11A1, CYP17A1, CYP1A1, CYP26B1, CYP4B1, DAB2, DDAH1, DDIT3, DDO, DDT, DDX3X, DHPS, DICER1, DLG4, DLL1, DLL4, DLX1, DLX2, DMD, DNMT3A, DOCK2, DRD1, DTNA, DUT, EAF2, EDNRB, EFNA1, EGLN1, EGR1, EIF1, ELOVL7, EMX2, EOMES, EP300, EPAS1, EPHB1, EPHB6, EPX, ERBB4, ERCC4, ERRFI1, EVL, F10, F2R, FA2H, FARP2, FBF1, FBXO32, FBXO5, FBXW11, FGF8, FGL1, FKBP1B, FLCN, FMN2, FNTA, FOSB, FOXC1, FOXC2, FOXJ1, FOXO4, FOXS1, FST, FZD1, FZD2, FZR1, G6PD, GABRB2, GATA1, GATA3, GCH1, GDA, GDF3, GHRL, GLI3, GLUL, GNAL, GNAT2, GP1BA, GPER1, GPX1, GRIN2A, GRIN2C, GSK3A, GSK3B, GSTO1, GUK1, HARS1, HAS2, HCLS1, HDAC6, HES1, HES5, HEY1, HEY2, HHEX, HID1, HIF1A, HIF1AN, HIPK1, HP, HPS1, HPX, HTR1B, HYAL2, IFIT1, IFNG, IGF1, IL12A, IL15, IL6, ILK, IMPA2, IRX1, JAG1, JAK2, JAML, JPH2, JUN, KAT6A, KCNA2, KCNA5, KCNMA1, KDM2A, KDM6B, KIF16B, KLF9, KPNA3, KYAT1, LAMB2, LBP, LDB3, LDLRAP1, LEF1, LGALS8, LIF, LIMD1, LONP1, LPAR1, LRP6, LYSMD4, MAML1, MAP2K4, MAPK9, ME1, MED12, MEF2C, MELTF, MET, MLLT3, MLPH, MME, MOGAT1, MSH5, MSTN, MSX1, MSX2, MT1E, MT1F, MT3, MVP, MYC, MYCBP2, MYLIP, MYOCD, MYRIP, MZB1, N4BP1, NDEL1, NEDD4, NEDD4L, NEFH, NEFM, NF1, NLRP12, NOP58, NOS1, NR1H2, NR4A2, NRP1, NSMF, NT5M, NTN4, NTRK2, NUFIP1, OSBPL11, OSR1, P2RX7, PADI2, PAH, PARP1, PARP10, PDE4B, PDGFA, PGLYRP3, PHAX, PHOSPHO1, PHYH, PID1, PIGR, PIWIL2, PIWIL4, PLAU, PLCB1, PLCG2, PLD6, PLOD3, PLTP, PML, POLA1, POR, POT1, POU1F1, PRKAA2, PRKCD, PRKRA, PRPF19, PSMC3, PTEN, PTK2B, PYCARD, RAB3A, RAD51, RAPGEF2, RBP4, RELN, RETN, RFTN1, ROBO1, RPS6KB1, RUNX1, RYR2, SEC16B, SEMA6A, SEPHS2, SERPINE2, SHH, SLC12A2, SLC1A2, SLC23A2, SLC25A17, SLC30A1, SLC35A5, SLC6A1, SMAD4, SMPD1, SMYD1, SOX4, SPN, SRSF10, ST3GAL4, STAR, STIM1, SYK, TALDO1, TARBP2, TERF1, TFAP2C, TFAP4, THRA, TIMP1, TINF2, TLR7, TNNI3, TP63, TRIM13, UBR1, UTS2, VEGFC
